Source: Rummagene, which extracts columns of genes from supplementary tables. Genes are given as human symbols even where the study used another organism, and not in the table's order.

Genes (11): CCL2, CCN2, CXCR4, GAPDH, HES1, ICAM1, KLF4, MMP1, MMP2, NOS3, VCAM1
Column: LC-025-D4LC00970C-s001.pdf-8-Gene_name

Paper: PMC11795533
